Paper: PMC11452207
Source: Rummagene, which extracts columns of genes from supplementary tables. Genes are given as human symbols even where the study used another organism, and not in the table's order.

Column: 41598_2024_74565_MOESM6_ESM.pdf-0-Gene_Symbol
Genes (46): GPR157, EMP2, BICDL2, PROM2, CDC42SE1, TMPRSS13, BNIPL, TUFT1, SACK1H, PKP3, NHSL3, TC2N, YWHAZ, OVOL2, PTPRF, ACBD3, ARF6, RAB10, PLEKHF2, KCNK6, NECTIN4, IPPK, GRHL1, ALDH3B2, ZBTB7B, TMEM184A, CELSR1, ESRP1, RHOV, LRRC8E, ESRP2, NHERF1, EIF4A3, TRIM11, SLC35D4, CTNND1, CASZ1, RAB25, HNRNPF, FAM110A, GRHL2, IRX5, MARK2, TMEM79, ENSA, EPN3

Column: 41598_2024_74565_MOESM6_ESM.pdf-0-Gene_Symbol_1
Genes (47): SBNO2, KNOP1, ADIPOR1, KDF1, PIAS3, MREG, COPB2, GALNT6, SLC39A11, DDI2, TMEM254, STK3, SCYL3, ANKEF1, ERI2, VPS37C, CSNK1A1, F11R, IARS2, RNF39, MAPK13, C6orf132, LRRC1, ENAH, SPRTN, LYPD3, GSPT1, ZDHHC5, IRF6, VCF1, NPLOC4, ARHGAP32, SIRT7, TNK1, DSP, OTUB2, PSMD12, UHMK1, ENTPD7, AAGAB, LIMK2, RARG, S100A16, PRSS22, ISG20L2, UBN1, TTC22
